Paper: PMC9527169
Source: Rummagene, which extracts columns of genes from supplementary tables. Genes are given as human symbols even where the study used another organism, and not in the table's order.

Column: TCA-13-2786-s001.xlsx-table_1-genes
Caption: We performed targeted next‐generation sequencing (NGS) of **1**  Appendix S1 Supplementary Tables  Click here for additional data file
Genes (1018): ACVRL1, MSH2, CBFB, KMT2A, CAMTA1, FXR1, KLHL6, XRCC1, HDAC1, B2M, MNX1, RSPO3, DTX1, ERBIN, IGF2, ACTG2, BCAS1, FCGR3A, AXIN2, DRGX, TRIO, EP300, OR4A15, CCNA1, TP53BP1, REL, NCOA3, NKX3-1, SMO, KEAP1, ARAF, KLF4, PRX, PPM1D, TENT5C, IGF1, H2BC17, EPAS1, SLC16A1, ZNF217, SLC1A2, LAMA2, FAM135B, PDCD1LG2, POLD1, TSC1, C3orf70, EPHA5, CBR3, PASK, MYCN, KCNJ5, RUNX1, P2RY8, BRD2, RXRA, CXCR4, CLTC, TSC2, H2BC11, PIK3C2G, ANKRD11, SLIT2, CLP1, TAF15, RAD50, H2AC17, FAT1, PLXNA1, ACACA, NKX2-1, MST1R, CHEK2, TRAF2, GSK3B, PCDH18, CDK13, NR2F2, WT1, EPHB4, GRIN2A, EPHB6, GLI3, BNC2, RAD51D, MS4A1, RAD21, HLA-B, COL5A1, CDKN1A, H2BC5, CRTC1, TCF12, DPYD, TYMS, AKT1, DNMT3A, FBXW7, TRPC5, MDM2, FMN2, SFPQ, GATA3, JUN, TET1, LEF1, EMSY, EPC1, DUSP22, GNAS, PTPN2, SRGAP3, CNTN1, RUNX2, RANBP2, PTPRO, RAF1, CNTNAP5, SIN3A, KDR, ACVR1B, PDCD1, ZNF521, SH3PXD2A, USH2A, UPF3B, SEMA6A, RPGR, PLCG1, RARA, ROBO1, C1QA, BMPR2, PCK1, WASF3, NUP107, EGR3, MET, DEK, IGF2R, GNAQ, STAT3, MSH4, HDAC4, PPP1R17, KDM2B, HNRNPDL, BBS9, TMPRSS2, CHD1, MYCL, USP6, PARP1, SMAD2, MAP3K1, EML4, HLA-C, MRTFA, NTHL1, MDM4, PKD1L2, MAF, ERBB3, NFKBIA, RHEB, SBDS, DOCK2, BPTF, MDC1, ZFP36L2, NFE2L3, MED12, NAV3, KNSTRN, ASXL2, TXNIP, ERCC2, TGFBR1, SH2B3, ABCB1, MSR1, TSHZ2, ELN, CHI3L1, KEL, H3C11, FZD1, FAM131B, H3-4, RELN, POU2AF1, IRF6, ITGB3, FCGR2B, SUFU, CLDN18, INSR, CTNNA1, LYN, CDK12, SVEP1, PRDM16, ASPM, GRM3, KLK1, DNAH6, MTRR, G3BP2, AFF3, ZMAT3, ABCC11, DNMT1, BCL2L11, COL5A3, BMPR1A, TFDP1, TOP2A, HOXA9, BRD3, GALNT12, FH, FCGR1A, SRSF7, NSD1, RINT1, CUX1, ANGPT1, ICOSLG, GLB1L3, CHD1L, FANCM, GNA11, CTNNB1, CPS1, FAS, CD22, MUC5B, PLAG1, AKT2, RIT1, VEGFA, TNFSF11, LRP6, FAP, C8orf34, ATP2B3, TMEM127, SMAD3, NOTCH2, SULT1A1, ACTB, TP53, IL21R, FLNC, AMOT, ABL1, FAT2, FOXO3, OBSCN, DYSF, MSN, EGFR, BRD4, SETBP1, H3C7, MYC, CDKN2A, FRMPD4, ERCC4, FGF12, TUBB3, ARFGEF2, RUNX1T1, DDR2, ARID5B, MEF2B, RAD54L, DAXX, EIF4A2, RAD54B, IL1RAPL1, PTPRD, NQO1, PMS1, EZR, KMT2C, CDKN2C, GUSB, ARNT, KAT6A, ITSN1, FGFR2, G3BP1, PTEN, ERCC3, DIAPH1, SOS1, RSPO2, SHH, PSMB5, DICER1, FCGR2A, CHEK1, PDGFRA, DHX9, KMT2B, IGF1R, H1-4, COL5A2, PER1, CHD8, POM121, ARID1B, ARID1A, ATR, CSF1, LRTM3, RICTOR, FANCD2, ERRFI1, FOXQ1, SRGAP1, JAK2, U2AF1, RB1, STK11, DNM2, ASTN1, SERPINB4, RAB35, ACVR2A, POM121L12, GNA13, UGT1A1, IFNG, PRKCB, AKAP9, CEBPA, KMT2D, LRRC7, CNTNAP1, DNMT3B, ROBO3, KDM5A, ABL2, MN1, TUSC3, NUMA1, ETV5, RYR2, TEC, BTK, TMEM132D, C1S, EPS15, H3-3B, TRRAP, PAK3, INPPL1, ZNF804B, PHF6, ZBTB16, ANKRD30B, TCF4, TP73, SMC1A, NF2, PIK3R2, GAB2, MUTYH, ID3, CDKN2B, GLI2, LRP2, PTCH2, TNN, ESR2, LZTS1, HDAC9, BTLA, ERBB4, MAML3, EPCAM, TENM3, NCF4, HLA-A, SYK, PTPRU, PTGS1, ZFHX3, CSMD1, MAML2, DDX3X, IRS2, MEF2C, CSF3R, BRCA2, MSH3, E2F3, BCL2L1, H2AC6, YY1AP1, RECQL4, TFDP2, LGALS8, TPM3, KRAS, SCUBE2, FUS, OR4C6, CRLF2, ATIC, CCT3, SYNCRIP, H1-2, HSPA8, EPHB2, ADGRA2, PGR, H3-5, IKZF2, EXT1, WDR90, MAP2K2, COL1A1, FGF19, SUCLG1, LRP5, EPHA1, ADGRL2, RNASEL, ATM, FLI1, ABCC2, TNFRSF14, RAC2, PDE4DIP, PDILT, KDM5C, LATS2, BLM, EBF1, CCT5, ZC3H11A, PTCH1, MLH3, CSNK1G3, FANCF, CBLB, EZH2, FGF10, NPM1, NSD2, NOTCH1, ARHGAP35, CD74, MAP2K4, CTLA4, HGF, PREX2, EME2, H3C2, MYD88, ARAP3, EPHB1, SETDB1, IRF2, ASXL1, HNF1B, SLCO1B3, CSNK1A1, MRE11, SOX9, CILK1, PLK1, TNFAIP3, EXT2, SOX10, SDHB, KCNQ2, ADAM29, MACF1, ASMTL, FANCE, PAG1, FAT3, HSP90AB1, PNRC1, SPSB4, DDX5, PRKCI, EEF1A1, RBM10, IKZF1, PIK3CG, UBE2D2, FANCC, TERT, BCORL1, SPEN, VIM, PABPC3, ZIC3, MAPK1, TOP1, PALB2, NCAM2, DLC1, TPR, CYBA, PAX5, ACTG1, KIF5B, SLX4, OR6F1, NCSTN, ABCG2, CNOT4, PTPN11, H2BC12, NRXN1, SRC, NUTM1, IL6, SMARCB1, FLG, NCF2, SEMA3E, PAK1, H2AC16, HSD3B1, APOBEC3B, LCP1, TBX3, H3C10, BRSK1, SPTA1, APC, CYP1B1, CDK8, IKBKE, POLQ, MMP2, SDC4, NFE2L2, GIGYF1, EPHA3, L3MBTL1, INPP4B, BRCA1, WNT5A, MTHFR, BCL10, PTPRB, PLXNB2, FNDC4, HOXC13, SRD5A2, GSTM5, WWOX, PCSK6, FANCA, TAF1, IL10, BCOR, BCR, LRP4, GRB7, OPCML, HSPD1, XPO1, SOX2, CTNNA2, DNAJB1, ETV1, SETD2, ZFPM2, PLCB1, NBN, EIF1AX, RHOA, SUCLG2, GFRAL, HECW1, AURKA, XPC, VEZF1, CHD9, SGCZ, IL6ST, CACNA1E, IRF4, INHBA, GPC3, PIK3C2B, PHF1, SF3B1, BRWD1, BUB1, BCL6, SLC22A3, NOTCH4, CYP1A1, ING1, ALK, BRIP1, ELAC2, ABCA13, ABRAXAS1, ZNF384, RECQL, AR, CBR1, SMC1B, F8, SDHC, TLX3, CHFR, ALB, MAP2K1, GPS2, HNF1A, CTCF, TBX15, HOXD11, LSMEM1, EGFL7, LRRK2, HOXB13, RASGRP1, CYP2C8, PIK3C3, BCL11A, STAG2, HSPH1, PTPRK, NOD1, CADM2, BIRC3, H3C3, TLL2, ATRX, FLCN, AURKB, DIS3L2, GSTP1, MIOS, CDK4, TCF7L2, FOXA2, ETS1, ELMO1, NRG1, AMER1, ARFGEF1, FLT4, BRINP3, IMPG1, FUBP1, ABCC1, MEN1, HLF, WNK1, HOXA13, TCL1A, ERCC1, IKZF3, CUL3, BARD1, CNOT3, ERG, CTNND1, SNTG1, SDHAF2, H2AC11, CCNB3, SLIT1, TAL1, IGLL5, CCT6B, ACIN1, FGFR1, MAD1L1, PPP6C, XRCC2, PDGFRB, SMARCD1, NUP93, OMD, TSHZ3, PTPRS, FGF6, RPS6KB2, ROCK1, FOXL2, NOTCH3, WSCD2, CDA, WWP2, AXIN1, P4HB, CHD4, GNG2, XIAP, ARID2, CYP3A4, NR1I2, PC, SLC67A1, CREBBP, PMS2, SOCS1, NCOA4, ELOC, RFC1, CASP8, FGF3, FGFR3, NUP210, CYP2A13, FANCL, RPS6KB1, ZFP36L1, CDH18, TBL1XR1, EED, FLT1, IDH1, PSMB1, PCLO, CYLD, FANCG, PPP2R1A, ITK, MAX, RYR1, PAX3, CD5L, PTPRT, CDH1, MLH1, CSMD3, PTGS2, CCND1, TJP1, SF1, GATA2, PIK3R1, TFE3, HOXA11, LATS1, PRKAA1, FYN, EIF2AK3, ELF1, ESR1, TAF1L, BCL11B, KDM6A, PBRM1, ASH1L, CDH11, WDTC1, PTPN13, MYO3A, SDHD, HCN1, WIPF1, NRP2, DOT1L, KAT6B, CDH23, AGO3, CALR, AKT3, FCRL4, NUP98, OR11G2, ADCY1, PRRX1, APEX1, MYOD1, SNCAIP, HMCN1, COL26A1, XRCC3, TLR4, NTRK1, NR4A2, MSH6, RET, LRP1B, MNDA, PAX7, H4C9, PRF1, CYP19A1, OGDH, TYR, AFF2, BCL2, CARD11, VHL, CHN1, DCC, BAZ2B, KALRN, RHOH, AFF1, OR2T4, ATP12A, NRAS, CDC73, DMD, TBX22, CIC, SUZ12, IRS1, TCF3, GABRA6, EIF3A, IFNGR1, RAD52, BCL9, BBC3, ANK3, HEY1, COPS2, CYP3A5, FGF14, CBL, MMP11, TTF1, ADAMTS5, NTM, KIT, FN1, H3-3A, TRIM58, MLLT3, SYNE1, SMAD4, PKHD1, MYH14, RNF43, NDUFA13, GLI1, CIITA, ELF3, SDHA, SERPINB3, FLT3, NTRK2, ZNF638, STAT1, MAGI2, TP63, RGS3, TUBA3C, GPX1, POT1, PIM1, ROS1, FGF23, SOX17, PDCD11, SEMA3A, FASLG, NCOR2, DDR1, TRAF7, GMPS, SLC22A2, SPRR3, SMARCA4, CDKN1B, MYH9, RBL1, NAP1L1, IFITM3, SERPINA7, WWP1, PIK3C2A, SRSF2, YAP1, SNX29, SPOP, PRDM1, RPTOR, PDGFB, IDH2, USP8, DHX35, TLE1, JAK3, SGK1, ARID4B, FGFR4, NLRC3, RHOT1, LPP, ZNF750, SI, ETV6, PLCG2, POLE, RAD51, PIK3CA, CLSPN, BCL2A1, MIB1, SF3A1, NCK1, PSIP1, CRNKL1, EWSR1, SLC22A16, CDK6, BRAF, HSP90AA1, ATP11B, RAD51C, PCSK7, WRN, MTOR, EPHA7, CCND3, FOXA1, RASA1, UMPS, MGA, SLC34A2, NSD3, MCM3, RAC1, ASCL4, TSHR, JAK1, ERCC5, PABPC1, CD33, SOD2, ROBO2, NFATC4, NOS3, KRTAP5-5, THBS2, TGFBR2, NCOR1, RAD51B, MAP3K13, SEC31A, EPHA2, HCLS1, AHNAK, MCC, PRKAR1A, HOXA3, SH2D1A, CRKL, BAP1, HRAS, EPOR, TRIM24, CCNE1, HOXD13, GKN2, H3C4, FAT4, EPHA4, TET2, MAPK3, CASQ2, ECT2L, JARID2, NF1, MITF, SMARCE1, COL2A1, H3C8, MCL1, EPPK1, PRKDC, CYP2D6, ATP1A1, GATA1, NTRK3, MECOM, IL7R, PDK1, OR5L2, LIFR, BCL3, CSF1R, PIK3CB, VTCN1, MPL, ARHGAP29, FOXP1, EIF4G3, CNTN5, UBR5, PRKN, H1-3, ERBB2, STAG1, MYH11, FOXO1, CCND2, INPP4A, DOCK7, CASP1, ANKRD30A, CD274, PSG2, AXL, FGF4, CHD6

Column: TCA-13-2786-s001.xlsx-table_2-gene
Caption: We performed targeted next‐generation sequencing (NGS) of **1**  Appendix S1 Supplementary Tables  Click here for additional data file
Genes (57): SERPINB3, CCND1, GFRAL, PPM1D, GRIN2A, NOTCH1, PSMB5, POLE, MST1R, CDKN2A, PARP1, KRAS, FANCA, RET, PDCD1LG2, CDK4, KMT2C, ARHGAP29, ERCC5, BRD2, EPHB2, FAT2, ZFHX3, IFNGR1, MYC, FGF3, FGF4, JAK1, ATM, TUBA3C, TP73, SLC22A2, SETD2, RYR1, XPO1, NSD1, KEAP1, EPHB6, JAK3, FCRL4, FANCM, RAD21, TGFBR1, LATS1, SUFU, HRAS, LRP1B, MTOR, TET2, CD274, FGF19, CHEK1, TP53, PTEN, FAT1, AMER1, PDGFRB
